Paper: PMC11887236 (part 1 of 2)
Source: Rummagene, which extracts columns of genes from supplementary tables. Genes are given as human symbols even where the study used another organism, and not in the table's order.

Column: 12967_2025_6297_MOESM1_ESM.xlsx-Sheet1-Unnamed_9
Genes (2104): AATF, ABCA2, ABCA7, ABCF3, ABHD14B, ABHD8, ABL1, ACAA1, ACADS, ACADVL, ACAP3, ACBD4, ACBD6, ACIN1, ACLY, ACSF2, ACSF3, ACTN4, ACTR1B, ACTR3, ADA, ADAM10, ADAM15, ADARB1, ADCK5, ADCY3, ADCY6, ADIPOR1, ADISSP, ADRA2C, ADRM1, AEBP2, AEN, AFAP1, AFDN, AGAP1, AGAP3, AGAP6, AGBL5, AGFG2, AGPAT1, AGPAT2, AGPS, AGRN, AHCYL1, AHNAK, AHSA1, AIFM1, AIFM2, AJUBA, AK4, AKAP1, AKAP12, AKAP8, AKAP8L, AKIP1, AKT1, AKT1S1, AKT2, ALCAM, ALDH16A1, ALDH2, ALDH3B1, ALDOA, ALKBH2, ALKBH7, ALPI, ALYREF, AMBRA1, AMDHD2, AMPD2, ANAPC2, ANAPC7, ANKHD1-EIF4EBP3, ANKRD11, ANKRD40, ANKRD52, ANKRD9, ANKS6, ANP32B, ANTKMT, ANXA11, ANXA6, AOPEP, AP1B1, AP1S1, AP2A1, AP2M1, AP3D1, AP5Z1, APEH, APEX1, APLP1, APOL2, AQP3, ARAF, ARAP1, ARF3, ARFGAP1, ARFRP1, ARGLU1, ARHGAP17, ARHGDIA, ARHGEF1, ARHGEF2, ARID1A, ARIH1, ARIH2, ARL2, ARL4D, ARL5A, ARL8A, ARMC10, ARMC6, ARMCX3, ARMCX6, ARNT, ARPC1B, ARPC5, ARPC5L, ARPIN-AP3S2, ARRB1, ARRB2, ARRDC1, ASCC2, ASH1L, ASH2L, ASIC1, ASL, ASMTL, ASPH, ASPSCR1, ASRGL1, ASXL1, ATAD3A, ATAD3B, ATF4, ATF5, ATG101, ATG9A, ATN1, ATP13A1, ATP2A2, ATP5IF1, ATRAID, ATXN2L, ATXN7L3, AURKAIP1, AVEN, AVPI1, AXIN1, B3GALT6, B3GAT3, B3GNT9, B4GALNT4, B4GALT2, B4GALT7, BABAM1, BAD, BAG1, BAG3, BAG6, BAHD1, BAK1, BAP1, BAX, BAZ1B, BBC3, BCAM, BCAR1, BCAT2, BCKDHA, BCL2L2-PABPN1, BCL3, BCL7B, BCL9L, BEX1, BHLHE40, BIN1, BLOC1S4, BMP1, BMP2, BMP6, BNIP2, BOK, BOP1, BORCS6, BPNT2, BRAT1, BRD2, BRD4, BRD9, BRMS1, BRPF1, BRWD3, BSG, BTBD1, BTF3, BTG1, BYSL, C11orf68, C11orf86, C19orf33, C1QTNF6, C1R, C1RL, C1orf122, C1orf35, C5AR2, C6orf136, C6orf47, C8orf82, C9orf40, CA9, CAAP1, CACNB3, CACUL1, CALM3, CAMLG, CANT1, CAPG, CAPN1, CAPN10, CAPN2, CAPNS1, CAPZB, CARD10, CARHSP1, CARM1, CARS2, CASC3, CASP14, CAVIN1, CAVIN3, CBFB, CBLL1, CBS, CBX2, CBX6, CBX8, CC2D1A, CC2D1B, CCDC106, CCDC107, CCDC137, CCDC22, CCDC28B, CCDC51, CCDC71L, CCDC85B, CCDC9, CCDC97, CCHCR1, CCM2, CCN5, CCND3, CCNF, CCNG2, CCNI, CCNK, CCNL2, CCNY, CCS, CCT3, CD151, CD2BP2, CD320, CD68, CD99, CD99L2, CDC16, CDC34, CDC42EP1, CDC42EP4, CDC73, CDCA4, CDH24, CDIPT, CDK10, CDK16, CDK5RAP3, CDK9, CDKN1B, CDKN1C, CDKN2A, CDR2, CDT1, CDV3, CDYL, CEBPB, CELF1, CENPB, CENPT, CEP170B, CERCAM, CERS2, CES2, CFAP298, CFD, CFL1, CHAF1A, CHCHD6, CHD2, CHD3, CHD4, CHERP, CHID1, CHLSN, CHMP1A, CHMP4B, CHMP7, CHPF, CHPF2, CHST12, CHST13, CHTF18, CHTOP, CIAO3, CIB1, CIRBP, CITED2, CITED4, CIZ1, CKAP4, CKB, CLASRP, CLCN7, CLINT1, CLK2, CLK3, CLMB, CLN6, CLPB, CLPTM1, CLU, CLUH, CMAS, CMBL, CMIP, CNNM3, CNOT11, CNOT12, CNOT3, CNOT6, CNP, CNPY2, CNPY4, CNTROB, COG4, COL15A1, COL4A5, COL5A1, COL5A2, COL7A1, COL9A3, COLGALT1, COMMD5, COPA, COPE, COPRS, COPS6, COQ4, COQ8B, COQ9, CORO1B, COTL1, CPNE7, CPSF1, CPSF4, CPSF6, CPSF7, CPTP, CRACD, CREB3, CREBL2, CREBZF, CRELD2, CRIM1, CRIP1, CRIP2, CRK, CRTAP, CRTC2, CRTC3, CSK, CSNK1D, CSNK1E, CSNK1G2, CSRP1, CSTF2T, CTBP1, CTCF, CTDNEP1, CTDSP1, CTDSP2, CTSD, CTSF, CTSZ, CTXN1, CUEDC1, CUEDC2, CUL7, CXCL16, CXXC1, CYB5R3, CYBA, CYC1, CYREN, DACT2, DAP, DAPK3, DAZAP1, DBNL, DCAF1, DCAF8, DCTN1, DCTN2, DCTN3, DCXR, DDIT4, DDR1, DDRGK1, DDX11, DDX41, DDX42, DEAF1, DECR2, DENND1A, DENND5A, DEXI, DGAT1, DGCR2, DGCR6, DGCR6L, DGKZ, DHODH, DHRS3, DHRS4, DHX16, DHX34, DHX36, DHX37, DHX38, DIABLO, DIAPH1, DLG5, DMAP1, DMPK, DNAAF2, DNAAF5, DNAJA3, DNAJB1, DNAJB12, DNAJB2, DNAJC4, DNASE1L1, DNASE2, DNM2, DNMT1, DNMT3A, DNPH1, DNTTIP1, DOLK, DPH1, DR1, DRAP1, DROSHA, DSP, DTNBP1, DUS1L, DUS3L, DUSP1, DUSP12, DUSP9, DVL1, DVL2, DVL3, DYNC2I2, E2F1, E2F4, E4F1, EBPL, ECE1, ECEL1, ECI1, EDF1, EED, EEF1A2, EEF1D, EEF2, EEFSEC, EFNA3, EGFL7, EGLN2, EGLN3, EHD1, EHD2, EHD4, EHMT1, EHMT2, EID1, EID2, EIF2AK1, EIF2B2, EIF2B4, EIF3C, EIF3G, EIF4B, EIF4G1, EIF4G3, EIF4H, ELL2, ELOA, EMC10, EMC4, EMC7, EMC8, EML2, EML3, ENAH, ENDOG, ENKD1, ENO3, ENSA, ENTR1, ENTREP3, EPAS1, EPHA2, EPHB4, EPN1, EPPK1, EPS15L1, EPS8L2, ERBB2, ERF, ERI3, ERLIN1, ERMP1, ERO1A, ERP29, ESRP2, ESRRA, ESS2, ESYT2, ETFB, EVA1B, EVA1C, EVL, EXOC7, EXOSC3, EXOSC4, FADD, FADS1, FADS2, FAM120A, FAM120C, FAM168B, FAM174A, FAM174C, FAM199X, FAM20C, FAM219B, FAM241A, FAM3A, FAM3C, FAM43A, FAM50A, FAM89B, FANCE, FANCG, FARP1, FARSA, FASN, FASTK, FBL, FBLN1, FBN2, FBRS, FBXL16, FBXL19, FBXL3, FBXL6, FBXO2, FBXO31, FBXO46, FBXO7, FBXW4, FBXW5, FDX2, FDXR, FERMT2, FGFR2, FGFRL1, FHIP1B, FHL3, FKBP10, FKBP4, FKBP5, FLII, FLNA, FLNB, FLOT1, FLOT2, FLYWCH2, FMR1, FN3K, FN3KRP, FNTA, FOXK2, FOXL2, FOXO4, FPGS, FRA10AC1, FRAT2, FSCN1, FTSJ3, FUBP3, FUOM, FURIN, FUS, FXR2, FZR1, G6PC3, G6PD, GAA, GABARAPL1, GADD45B, GADD45GIP1, GALK1, GALNT2, GALNT6, GALNT7, GAMT, GAR1, GAS1, GAS2L1, GATA2, GATAD1, GATAD2A, GCHFR, GCLC, GCN1, GDI1, GET3, GFER, GFUS, GGA1, GGA2, GGNBP2, GHDC, GIGYF1, GIPC1, GIT1, GJD3, GLE1, GLG1, GLIS2, GLRX5, GLUD1, GLYR1, GMCL1, GMPPA, GMPPB, GNAI1, GNAI2, GNAS, GNB1, GNB2, GNB5, GNG11, GNL1, GOLGA8O, GOLIM4, GOLM1, GOLPH3, GORASP2, GPANK1, GPAT4, GPATCH3, GPATCH8, GPC1, GPKOW, GPN2, GPR108, GPR153, GPR37, GPSM2, GPT2, GRAMD1A, GRAMD4, GRB2, GRHPR, GRIPAP1, GRK2, GRK6, GRN, GRWD1, GSDME, GSE1, GSK3A, GSK3B, GSN, GSPT1, GSTZ1, GTF2E2, GTF2F1, GTF2H4, GTF2I, GTF2IRD1, GTF3C1, GTF3C4, GTF3C5, GTPBP1, GTPBP2, GTPBP3, GTPBP6, GUSB, GYS1, H1-0, H1-10, H2AJ, H2AX, H2AZ2, HACL2, HAGH, HAGHL, HAPSTR1, HARS1, HAUS5, HCFC1, HCFC1R1, HDAC1, HDAC5, HDAC6, HDAC7, HDDC3, HDGF, HDGFL3, HDHD5, HDLBP, HEBP1, HEBP2, HECTD3, HEMK1, HES4, HES7, HEXIM1, HGH1, HGS, HINT2, HK1, HK2, HLA-A, HLA-C, HLA-E, HM13, HMG20B, HMGA1, HMGXB3, HMOX2, HNRNPA0, HNRNPA1, HNRNPA2B1, HNRNPAB, HNRNPC, HNRNPD, HNRNPL, HNRNPM, HNRNPR, HNRNPUL1, HNRNPUL2, HOMER3, HOOK2, HOXC11, HPDL, HPS6, HRAS, HS2ST1, HSCB, HSD17B10, HSD17B8, HSP90B1, HSPA1A, HSPB7, HSPBP1, HSPH1, HUWE1, HYAL2, HYOU1, ICAM5, ID1, IDH2, IDH3B, IER2, IER5, IER5L, IFI27L1, IFI27L2, IFI6, IFRD2, IGF1R, IGF2BP2, IGFBP4, IGHMBP2, IGSF8, IKBKG, IL17RC, IL4R, ILF3, ILK, ILRUN, IMP4, IMPA2, INCENP, INF2, ING1, INHA, INHBE, INO80B, INO80C, INPP5J, INPPL1, INTS1, INTS11, INTS3, IPO4, IPO8, IQCJ-SCHIP1, IRAK1, IRF2BP1, IRF2BP2, IRF2BPL, IRF3, IRX3, ISG15, ISG20, ISOC2, ITGA3, ITGA5, ITGB5, ITM2B, ITM2C, ITPR3, ITPRID2, ITPRIP, ITPRIPL2, JAG2, JARID2, JDP2, JOSD1, JOSD2, JUNB, JUND, JUP, KANK2, KAT2A, KAT5, KAT8, KATNB1, KAZALD1, KCNAB2, KCNQ1, KCTD10, KCTD15, KDELR1, KDM1A, KDM2A, KDM3B, KDM4A, KDM5C, KEAP1, KHDRBS1, KHNYN, KHSRP, KIAA0930, KIF1C, KIF22, KIF3B, KIFBP, KIFC1, KIFC2, KIFC3, KLC1, KLC2, KLC4, KLF13, KLF16, KLF5, KLHDC4, KLHL21, KMT5C, KPNA4, KRI1, KRT10, KRT7, KRT8, KXD1, L1CAM, LAGE3, LAMA5, LAMB1, LAMB2, LAMP1, LAPTM4B, LARP1, LARP6, LARS2, LASP1, LDB1, LDLR, LDOC1, LEMD2, LENG8, LENG9, LGALS3BP, LGR4, LHPP, LIG1, LIMK1, LMAN2, LMAN2L, LMF2, LMNA, LONP1, LOXL2, LRFN4, LRP10, LRP11, LRP5, LRP8, LRPAP1, LRRC26, LRRC45, LRRC47, LRRC59, LRRC8A, LSM14A, LSM4, LSM7, LTBP3, LTBR, LTO1, LUC7L, LY6E, LY6K, LYSMD1, LZTS2, MACROD1, MACROH2A1, MAD1L1, MAF1, MAFG, MAGEF1, MAN1A1, MAN1B1, MAN2B1, MAN2C1, MANBAL, MANF, MAOB, MAP2K1, MAP2K2, MAP2K5, MAP2K7, MAP3K10, MAP3K11, MAP4K5, MAP7, MAP7D1, MAPK3, MAPK9, MAPKAP1, MAPKAPK3, MARCKSL1, MARK2, MARK3, MARK4, MARVELD1, MATK, MAU2, MAZ, MB, MBD1, MBD2, MBD3, MBD6, MBOAT7, MCAT, MCF2L, MCM2, MCM5, MCM7, MCM8, MCRIP2, MDC1, MDFIC, MEA1, MECP2, MED11, MED15, MED17, MED25, MED29, MED4, MEF2D, MELTF, MEN1, MESP1, METRN, METRNL, METTL13, METTL21A, METTL26, METTL9, MFN2, MFSD12, MGAT1, MGMT, MIDN, MIGA2, MIIP, MINK1, MIS18A, MISP, MKNK2, MKRN1, MLEC, MLF2, MLLT1, MLLT6, MOGS, MON1B, MORC2, MORF4L1, MOV10, MPDU1, MPHOSPH8, MPND, MPRIP, MPST, MPZL1, MRC2, MRFAP1, MRGBP, MRI1, MRM1, MRM3, MRPL2, MRPL23, MRPL24, MRPL28, MRPL37, MRPL4, MRPL41, MRPL46, MRPL49, MRPL9, MRPS26, MRPS34, MSANTD3-TMEFF1, MSI2, MSLN, MSRB2, MTA1, MTA2, MTARC1, MTCH1, MTDH, MTG2, MTHFSD, MTSS2, MUS81, MUTYH, MVB12A, MVD, MVP, MXD3, MXD4, MXRA7, MYBBP1A, MYC, MYDGF, MYG1, MYL6B, MYO10, MYO1C, MYPN, MZT2A, MZT2B, NAA60, NAB2, NACC1, NACC2, NADK, NAGK, NAGLU, NAIF1, NANS, NAPRT, NARS2, NAT14, NAT9, NBPF1, NBR1, NCAPH2, NCCRP1, NCKAP1, NCKAP5L, NCKIPSD, NCLN, NCOR2, NDFIP2, NDOR1, NDUFA8, NDUFB7, NDUFB8, NDUFS6, NDUFV1, NECAB3, NECTIN2, NEK9, NELFA, NELFB, NELFCD, NELFE, NENF, NETO2, NEURL4, NFATC2IP, NFE2L1, NFIC, NFKB2, NFKBIB, NFS1, NHERF1, NHSL3, NIBAN2, NIPSNAP1, NISCH, NKD2, NKIRAS2, NLE1, NLGN2, NME3, NME4, NMRAL1, NOA1, NOC2L, NOC4L, NOL12, NOL3, NOL7, NOM1, NOMO1, NOMO2, NOMO3, NOP14, NOP2, NOP9, NOTCH2, NPDC1, NPEPL1, NPEPPS, NPLOC4, NPNT, NPR1, NPTX1, NR1H2, NR1H3, NR2F1, NR2F6, NR4A1, NRARP, NRBP2, NRDC, NSD2, NSFL1C, NSMCE3, NSMF, NSUN2, NSUN5, NT5C, NT5DC2, NTHL1, NTMT1, NUBP1, NUCB1, NUCKS1, NUCLEOLIN, NUDC, NUDT1, NUDT14, NUDT4, NUDT8, NUDT9, NUMBL, NUP153, NUPR1, NUS1, NXPH4, OBSL1, OCIAD2, ODC1, OGA, OGFOD2, OGFOD3, OGFR, OGG1, OPLAH, ORMDL3, OSBP, OSBP2, OSBPL5, OTUB1, OTUD5, OTUD7B, OTULIN, OXLD1, P2RX5, P3H1, P3H2, P3H4, P4HA3, P4HB, P4HTM, PABPC4, PACS1, PACSIN2, PACSIN3, PAF1, PAFAH1B1, PAGR1, PAIP1, PAK4, PALM, PANK2, PAPOLA, PAQR4, PARP1, PARP10, PAWR, PAXX, PBX2, PBXIP1, PC, PCBP1, PCED1A, PCF11, PCGF2, PCGF6, PCOLCE, PCSK1, PCSK7, PCSK9, PDCD11, PDCD4, PDE2A, PDE3A, PDF, PDIA5, PDLIM2, PDLIM7, PDXDC1, PELP1, PEX10, PEX16, PEX26, PEX5, PFAS, PFDN6, PFKL, PFKM, PFKP, PGAM5, PGD, PGGHG, PGRMC2, PHC2, PHF1, PHF19, PHF21A, PHF23, PHGDH, PHKA1, PHLDA3, PHRF1, PHYHIP, PI4KB, PICALM, PICK1, PIGQ, PIK3R2, PIM3, PIN1, PINK1, PIP4K2B, PIP4P1, PIP5K1A, PITHD1, PITPNA, PITPNM1, PITX1, PKDCC, PKIG, PKMYT1, PKN1, PKN3, PKP3, PKP4, PLCB3, PLCD3, PLCG1, PLD3, PLEC, PLEKHA3, PLEKHG3, PLEKHH3, PLEKHJ1, PLEKHM2, PLIN3, PLK1, PLOD3, PLXNB2, PLXND1, PMEPA1, PMM1, PMPCA, PNKD, PNKP, PNPLA2, PNPLA6, PODXL, PODXL2, POGK, POLA2, POLD1, POLD2, POLD4, POLE, POLG, POLL, POLR1A, POLR1G, POLR2A, POLR3D, POLR3E, POLR3GL, POLR3H, POLRMT, POP7, POR, PPAN-P2RY11, PPIL2, PPL, PPM1F, PPM1G, PPP1CA, PPP1CC, PPP1R10, PPP1R11, PPP1R12C, PPP1R13L, PPP1R14B, PPP1R15A, PPP1R16A, PPP1R18, PPP1R35, PPP1R37, PPP1R7, PPP1R9B, PPP2CB, PPP2R5A, PPP4C, PPP4R3B, PPP5C, PPP6R1, PPRC1, PQBP1, PRCC, PREB, PRKAR1B, PRKCSH, PRMT1, PRMT2, PRMT6, PRNP, PROSER2, PRPF19, PRPF31, PRPF6, PRR13, PRR14, PRRC2A, PRRC2B, PRRC2C, PRSS21, PSMB6, PSMC3, PSMC3IP, PSMC5, PSMD2, PSMD3, PSME3, PSMG1, PSMG4, PTBP1, PTDSS2, PTEN, PTGES2, PTGFRN, PTGS1, PTOV1, PTPA, PTPN11, PTPN12, PTPN18, PTPRF, PTPRS, PTRH1, PUF60, PUM1, PUS1, PVR, PVRIG, PWP2, PWWP2B, PXDC1, PXDN, PXN, PYCR1, PYCR2, PYCR3, PYGO2, PYM1, QDPR, QKI, QPRT, QSOX1, QSOX2, QTRT1, R3HCC1, R3HDM2, R3HDM4, RAB11B, RAB11FIP1, RAB12, RAB17, RAB1B, RAB20, RAB21, RAB22A, RAB24, RAB26, RAB29, RAB2A, RAB35, RAB40C, RAB5A, RAB5C, RABL6, RAD23A, RAD23B, RAD51, RAF1, RAI1, RALBP1, RALY, RANBP1, RANBP3, RANGAP1, RAP1A, RAP1GAP2, RARA, RARG, RAVER1, RBBP6, RBCK1, RBFA, RBM10, RBM12, RBM15B, RBM38, RBM42, RBM6, RBM8A, RBMX2, RCC1, RCC1L, RCC2, RCCD1, RCN3, RDH10, RECQL4, RELA, REPIN1, RETREG2, RETSAT, REX1BD, REXO4, RFX5, RFXANK, RGL2, RHBDD3, RHEB, RHOB, RHOBTB2, RHOBTB3, RHOD, RHOQ, RHOT1, RHOT2, RHPN1, RILP, RILPL1, RILPL2, RIN1, RING1, RIPK2, RIPOR1, RMI2, RMND5A, RMND5B, RNASEH2C, RNASET2, RNF10, RNF121, RNF149, RNF166, RNF220, RNF25, RNF26, RNF31, RNF44, RNF5, RNF8, RNH1, ROR2, RPA1, RPL36, RPP25, RPS19, RPS6KA4, RPS6KB2, RPS8, RPS9, RPTOR, RPUSD1, RPUSD3, RRBP1, RRP1, RRP12, RRP7A, RRS1, RTCB, RTF1, RTL6, RTL8C, RUFY1, RUMY2, RUSC1, RUSC2, RUSF1, RUVBL2, RXRA, RXRB, SAC3D1, SACK1A, SACK1H, SAFB, SAFB2, SAMD11, SAP30BP, SAP30L, SARS2, SART1, SART3, SAV1, SBF1, SBNO2, SCAF1, SCAF11, SCAMP3, SCAP, SCARA3, SCLY, SCRIB, SCRN2, SCYL1, SDC1, SDF2L1, SDF4, SDHA, SDHAF1, SDR39U1, SDSL, SEC14L1, SEC61A1, SEC63, SELENBP1, SELENOH, SENP3, SENP6, SEPHS1, SEPTIN8, SEPTIN9, SERP1, SERPINH1, SETD6, SETD7, SEZ6L2, SF1, SF3A1, SF3A2, SF3B2, SF3B4, SFN, SFSWAP, SGPP1, SGSM3, SGTA, SH2B1, SH3BP5, SH3BP5L, SH3GLB2, SH3KBP1, SH3PXD2A, SHARPIN, SHC1, SHFL, SHKBP1, SHMT2, SIGIRR, SIGMAR1, SIK1, SIL1, SIN3A, SIPA1, SIRT1, SIRT6, SIX2, SIX5, SKIC2, SLBP, SLC10A3, SLC12A4, SLC12A7, SLC16A3, SLC1A5, SLC25A1, SLC25A10, SLC25A11, SLC25A23, SLC25A25, SLC25A28, SLC25A6, SLC29A2, SLC2A11, SLC2A4RG, SLC30A5, SLC33A2, SLC35A2, SLC35E2B, SLC35H1, SLC39A1, SLC39A13, SLC39A7, SLC3A2, SLC41A3, SLC43A2, SLC44A2, SLC4A2, SLC66A2, SLC6A6, SLC6A8, SLC6A9, SLC71A2, SLC75A1, SLC7A5, SLX1A, SLX9, SMAD2, SMARCA2, SMARCA4, SMARCC1, SMARCC2, SMARCD1, SMCO4, SMDT1, SMOC1, SMOX, SNAP29, SNAPC3, SNCG, SND1, SNF8, SNN, SNRNP25, SNRNP35, SNRNP70, SNRPB, SNTB1, SNX1, SNX17, SNX3, SOCS3, SON, SORBS3, SOX12, SOX4, SPAG16, SPAG7, SPATS2, SPC24, SPG7, SPIN2B, SPINDOC, SPIRE2, SPNS1, SPOUT1, SPRYD3, SPSB2, SPSB3, SPTBN2, SQSTM1, SRD5A1, SREBF1, SREBF2, SRF, SRPRA, SRRM1, SRRM2, SRRT, SRSF4, SRSF9, SRXN1, SSBP3, SSBP4, SSH3, SSNA1, ST14, ST3GAL4, STARD3, STARD7, STAT5B, STAT6, STAU1, STC2, STEAP3, STK11IP, STK24, STK25, STK32C, STRAP, STRBP, STRN4, STUB1, STX10, STX16, STX4, STX5, STX6, STXBP1, STXBP2, SUGP2, SUMF2, SUN2, SUPT5H, SUPT6H, SURF1, SURF2, SUV39H1, SUZ12, SVIL, SYDE1, SYMPK, SYNCRIP, SYNPO, SYT12, SYVN1, SZRD1, TAB1, TAF10, TAF1C, TAF6, TAOK2, TAP2, TAPBP, TARS2, TBC1D22A, TBC1D25, TBC1D9B, TBCD, TBL2, TCEA1, TCEA2, TCF25, TCF3, TCIRG1, TCOF1, TEAD2, TEAD3, TEAD4, TEDC2, TELO2, TENT5A, TERF2, TERF2IP, TEX19, TEX264, TFAP2A, TFAP4, TFCP2, TFE3, TGFB1, THAP11, THAP4, THEM6, THOC6, THOP1, THRA, THRAP3, THTPA, TIMELESS, TIMM13, TIMM29, TIMM44, TJAP1, TK1, TKFC, TKT, TLE5, TLN1, TM9SF1, TM9SF3, TMCO6, TMED1, TMED9, TMEM109, TMEM129, TMEM132A, TMEM141, TMEM158, TMEM160, TMEM164, TMEM184B, TMEM203, TMEM250, TMEM259, TMEM47, TMEM59, TMEM65, TMUB1, TMUB2, TNFAIP1, TNFRSF12A, TNFRSF1A, TNIP2, TNNT1, TNPO2, TNS2, TOB2, TOM1, TOMM20, TOMM40, TOMM70, TONSL, TOP1MT, TOP2B, TOR3A, TP53I11, TP53I13, TP53I3, TPBG, TPGS1, TPI1, TPRA1, TRADD, TRAF2, TRAF7, TRAPPC6A, TRIB3, TRIM11, TRIM25, TRIM26, TRIM27, TRIM28, TRIM41, TRIM47, TRIM56, TRIM65, TRIM8, TRIOBP, TRIP10, TRIP6, TRMT1, TRMT2A, TRMT6, TRMT61A, TRPC4AP, TRUB2, TSC22D3, TSC22D4, TSEN34, TSEN54, TSLIG3A, TSLIG3C, TSPAN17, TSPAN4, TSPYL1, TSPYL2, TSR2, TSR3, TSSC4, TTC19, TTC7A, TTLL12, TTYH3, TUBB4B, TUBG1, TUFM, TUSC1, TUT1, TXLNA, TXNDC15, TXNDC5, TXNRD2, TYK2, TYMP, TYRO3, U2AF1, U2AF2, UBA1, UBA5, UBAC1, UBALD1, UBALD2, UBAP2L, UBE2D2, UBE2G1, UBE2H, UBE2I, UBE2J2, UBE2K, UBE2M, UBE2S, UBE4B, UBFD1, UBL4A, UBQLN1, UBQLN4, UBTD2, UBTF, UBXN11, UBXN6, UCK1, UCK2, UGDH, ULK1, ULK3, UNC45A, UNC50, UNC93B1, UNKL, UPF1, UPF2, UPF3A, UPP1, UQCC3, UQCC4, URGCP, URM1, USB1, USF1, USF2, USH1C, USP21, USP48, USP5, USP9X, UST, UTP18, UTP3, VAMP2, VAPA, VARS1, VARS2, VASN, VASP, VAT1, VAV2, VCL, VEGFA, VEGFB, VGLL4, VHL, VIM, VPS18, VPS4A, VPS51, VPS72, VTI1B, WAC, WASF2, WBP1, WBP11, WBP2, WDR1, WDR13, WDR18, WDR33, WDR4, WDR41, WDR46, WDR5, WDR6, WDR74, WEE1, WHR1, WIPF1, WIZ, WLS, WNT10B, WRAP53, WRNIP1, WSB2, WWC1, WWOX, XAB2, XBP1, XPC, XPO1, XPO6, XPO7, XPOT, XRCC1, XRCC3, YAP1, YARS1, YBEY, YBX1, YBX3, YIF1A, YIPF2, YIPF3, YJU2, YKT6, YLPM1, YTHDC1, YTHDF1, YWHAB, YWHAH, YWHAQ, YY1, ZBED1, ZBTB12, ZBTB22, ZBTB4, ZBTB7A, ZBTB7B, ZBTB9, ZC3H13, ZC3H7B, ZCCHC3, ZDHHC16, ZDHHC24, ZFAND3, ZFP36L1, ZFP91, ZFPL1, ZFYVE19, ZFYVE27, ZGPAT, ZMAT2, ZMYND19, ZNF205, ZNF219, ZNF282, ZNF358, ZNF362, ZNF385A, ZNF428, ZNF444, ZNF48, ZNF503, ZNF511, ZNF512B, ZNF524, ZNF579, ZNF580, ZNF593, ZNF598, ZNF629, ZNF668, ZNF692, ZNF707, ZNF740, ZNF76, ZNF768, ZNF787, ZNHIT6, ZNRF1, ZSWIM8, ZSWIM9, ZYX
